Paper: PMC12106024
Gene lists read by software from the paper's tables and supplementary files (Rummagene). Names were converted to human gene symbols, whatever the organism studied; row order is not kept.

Column: fmolb-12-1578693.nxml-TABLE_1-Name
Genes (6): ATOX1, ATP7A, ATP7B, CCS, COX17, MCAT
